Paper: PMC10201596
Gene lists read by software from the paper's tables and supplementary files (Rummagene). Names were converted to human gene symbols, whatever the organism studied; row order is not kept.

Column: main.nxml--Regulator
Caption: potential mechanisms and functions of related m6A regulators in lung cancer are summarized in **Table 1**  Target genes, mechanisms and functions of m6A regulators in lung cancerEGFR and TAZeIF3h and BRD4YAPZBTB4VASH1JUNBlncRNA ABHD11-AS1Bax/Bcl-2, PI3K/Akt pathwayNOTCH1MZF1USP7FOXM1UBE2C6PGDSRFSLC7A11CYLD
Genes (7): METTL14, IGF2BP1, FTO, METTL3, ALKBH5, YTHDC2, YTHDF2

Column: main.nxml--Target
Genes (12): MZF1, YAP1, UBE2C, SLC7A11, JUNB, ZBTB4, CYLD, SRF, NOTCH1, VASH1, USP7, FOXM1
